Source: Rummagene, which extracts columns of genes from supplementary tables. Genes are given as human symbols even where the study used another organism, and not in the table's order.

Genes (6): C2, C3, C4A, C5, C7, C9
Column: fcvm-10-1117449.nxml--Location_of_aspiration
Caption: patients MT simulations were run. A summary of the network configurations is presented in **Table 3**  Network configurations for simulations of mechanical thrombectomyICAppC2C3C4C5MCAC7C8C9C11C12

Paper: PMC10050705
